Paper: PMC12019863
Gene lists read by software from the paper's tables and supplementary files (Rummagene). Names were converted to human gene symbols, whatever the organism studied; row order is not kept.

Column: NIHMS2069126-supplement-2.xlsx-AD_FC-Supplemental_Table_2_Gene_Expression_Analysis_in_Tau-Positive_versus_Tau-Negative_Neurons_in_AD_and_PART
Genes (39): APOBEC3A_B ASPNAT ATF4 ATP2B1 ATP6V1G2 CALM3 CCDC88B DNAJA4 EPC1 ETV3 FIZ1 FKBP1A FTH1 G3BP2 GOLGA8A IFITM2 KRT28 MEGF8 NNAT NPIPA1 PAFAH1B1 PEBP1 PGAM4 PRNP PTMA RAB6A RPL34 RPRD1B SNU13 SPTAN1 STMN1 SYT1 SYT11 TOMM20 TSPYL1 VAMP2 YWHAG YWHAH YWHAZ

Column: NIHMS2069126-supplement-2.xlsx-AD_FC-Unnamed_8; NIHMS2069126-supplement-2.xlsx-PART_FC-Unnamed_8; NIHMS2069126-supplement-4.xlsx-PatternMarkers_Ranks-Supplemental_Table_4_PatternMarkers_Analysis; NIHMS2069126-supplement-4.xlsx-PatternMarkers_Scores-Supplemental_Table_6_PatternMarkers_Analysis
Genes (1389): AAK1 AAMP ABCB9 ABHD16A ABI1 ABI2 ABI3 ABR ACADVL ACAP3 ACOT7 ACP1 ACSF2 ACSL4 ACTN1 ACTR10 ACTR2 ACTR3 ACTR3B ADAM15 ADAM23 ADARB1 ADCY2 ADGRB3 ADGRL1 ADPRS ADRB1 AGAP2 AGAP3 AGBL5 AHCYL1 AK5 AKAP11 ALDH3B2 ALDOA ALDOC AMFR AMPD2 ANK3 ANKRD20A1 ANKRD36 ANKRD36B ANKS1B ANTKMT ANXA11 ANXA7 AP2B1 AP2M1 AP2S1 AP3B2 AP3D1 AP3S1 APBB1 APC2 APLP1 APLP2 APMAP APOBEC3A_B APP ARF1 ARF3 ARF4 ARF5 ARGLU1 ARHGAP26 ARHGAP44 ARHGDIA ARHGDIG ARHGEF25 ARHGEF3 ARHGEF9 ARL2 ARL2BP ARL6IP1 ARL8A ARL8B ARLN ARMCX3 ARNT2 ARPC1A ARPC2 ARPC4 ARPC5 ARPC5L ARRB1 ARRB2 ARRDC1 ASAH1 ASNS ASPNAT ATAD3A ATF4 ATG14 ATL1 ATP1A1 ATP1A3 ATP1B1 ATP2A1 ATP2A2 ATP2B1 ATP2B2 ATP2B4 ATP2C1 ATP5F1A ATP5F1B ATP5F1D ATP5IF1 ATP5MC1 ATP5MC2 ATP5MC3 ATP5ME ATP5MF ATP5MG ATP5MJ ATP5MK ATP5PB ATP5PF ATP5PO ATP6AP1 ATP6AP2 ATP6V0A1 ATP6V0B ATP6V0C ATP6V0D1 ATP6V0E2 ATP6V1A ATP6V1B2 ATP6V1E1 ATP6V1F ATP6V1G1 ATP6V1G2 ATP6V1H ATP8A1 ATP9A ATRX ATXN10 AZIN1 B3GAT1 B3GAT3 B4GALNT1 B4GALNT4 B4GAT1 BAIAP2 BARHL2 BARX2 BASP1 BBLN BCAP31 BCL11B BCL2L1 BCL2L2 BEX1 BEX2 BEX3 BEX4 BHLHE22 BIN1 BIRC5 BLCAP BMERB1 BMPR2 BNIP3 BNIP3L BRD4 BRK1 BRWD1 BSG BSN BTBD1 BTBD3 BTBD6 BTC C11orf58 C1QB C1QBP C1QL2 C1QL3 C1QTNF4 C1orf216 C22orf39 C4orf51 CA11 CABP1 CACNA1E CACNA2D1 CACNB1 CACNG8 CACYBP CADM2 CADM3 CADPS CALM1 CALM2 CALM3 CALR CALY CAMK1D CAMK1G CAMK2A CAMK2B CAMK2D CAMK2N1 CAMK4 CAMKK1 CAMKK2 CAMKV CAMSAP2 CANX CAP2 CAPNS1 CAPRIN1 CAPZB CASP12 CBS CBX6 CCDC107 CCDC112 CCDC13 CCDC137 CCDC24 CCDC47 CCDC61 CCDC85B CCDC88B CCDC92 CCK CCL24 CCN3 CCS CCSAP CCT2 CCT4 CD22 CD47 CD59 CDC34 CDC37 CDC50A CDIP1 CDK14 CDK17 CDK5R1 CDK5R2 CDK9 CDKN1B CDKN2D CDS2 CELF1 CELF3 CELF5 CELSR2 CFDP1 CFHR1 CFL1 CHCHD10 CHD5 CHGA CHGB CHL1 CHMP3 CHN1 CHP1 CHRM1 CIRBP CKB CKMT1A CLIP3 CLSTN1 CLSTN3 CLTA CLTB CLTC CLU CMA1 CMAS CNBP CNIH2 CNKSR2 CNPY2 CNR1 CNRIP1 CNTLN CNTN1 CNTNAP1 CNTNAP2 COL5A2 COPS8 COPS9 COX4I1 COX5A COX5B COX6A1 COX6B1 COX6C COX7A2 COX7A2L COX7C COX8A COXFA4 COXFA4L3 CPE CPLX2 CPNE6 CPTP CR2 CRABP2 CRACDL CREG2 CRHR1 CRKL CRMP1 CSDE1 CSNK1D CSNK2A3 CSTF3 CT47A10 CT47B1 CTBP1 CTNNB1 CTNND2 CTSB CTSD CTSF CTU1 CTXN1 CTXND1 CUTA CX3CL1 CXCR4 CXXC5 CYCS CYFIP2 CYP2A6 CYP2W1 CYP46A1 DACH1 DBN1 DCLK1 DCLK2 DCTN1 DDAH1 DDRGK1 DDX17 DDX24 DDX3X DDX4 DDX5 DELE1 DGKZ DHCR24 DHRS1 DIO3 DIRAS1 DIRAS2 DKK1 DKK3 DLG2 DLG4 DLGAP1 DLGAP3 DLST DMRTC2 DMTN DNAJA1 DNAJA4 DNAJB6 DNAJC5 DNAJC6 DNER DNM1 DNM2 DOC2B DOCK4 DOK3 DOK6 DPYSL2 DRAP1 DRD4 DSTN DTX3 DUSP1 DUX4 DUX5 DVL1 DYNC1H1 DYNC1LI2 DYNLL1 DYNLL2 DYNLT3 DYRK1A EBI3 EDF1 EEF1A2 EFR3A EFR3B EGR1 EGR3 EHD1 EID1 EIF1 EIF1B EIF3A EIF3C EIF3K EIF4A1 EIF4A2 EIF4B EIF4G1 EIF4G2 EIF5A ELAVL3 ELK1 ELMO1 ELMOD1 ELOB ELOC ELOVL5 EMC10 EMX1 ENC1 ENO1 ENO2 ENOPH1 ENSA ENTPD6 EPC1 EPDR1 EPHA4 EPHX1 EPS15 ERBB2 ERF ETV3 EVL EXOSC6 FABP1 FABP3 FAIM2 FAM107A FAM131A FAM168B FAM171A1 FAM171B FAM204A FAM3A FAM3C FAM47B FARP1 FAU FBRS FBXL16 FBXO34 FBXW11 FBXW7 FCF1 FCGRT FEZF2 FGF11 FGF21 FHL1 FIBCD1 FIZ1 FKBP1A FKBP2 FKBP3 FKBP8 FOXG1 FOXJ3 FRRS1L FSCN1 FTH1 FUS FXR2 FXYD6 G3BP2 GABARAP GABARAPL1 GABARAPL2 GABBR1 GABBR2 GABRA1 GABRA2 GABRB2 GABRB3 GABRG2 GADD45A GALNT17 GALNT18 GALNT2 GALNTL5 GALR3 GAP43 GAS7 GDA GDI1 GFAP GIT1 GLS GLUD1 GNA11 GNAO1 GNAQ GNAS GNB1 GNG2 GNG3 GOLGA8A GOT1 GPI GPM6A GPM6B GPR141 GPR162 GPR22 GPX4 GRB2 GRIA1 GRIA2 GRIN1 GRIN2A GRIN2B GRINA GRK3 GSK3A GYPC H1-7 H2AC6 H2AJ H2AZ1 H2BC4 H3-3B H3-4 H4C1 HABP4 HBA1 HDLBP HID1 HIGD1A HINT1 HK1 HLA-B HLA-DMB HLA-DQB2 HLA-DRB1 HMGB1 HMGCLL1 HMGN1 HMX1 HNRNPA1 HNRNPA2B1 HNRNPA3 HNRNPCL3 HNRNPDL HNRNPU HOMER1 HOPX HPCA HPCAL1 HPCAL4 HPGDS HRK HSBP1 HSP90AA1 HSP90AB1 HSPA12A HSPA4 HSPA8 HSPA9 HSPD1 IARS1 ICAM5 IDH3G IDS IFITM2 IGHMBP2 IL24 IL4I1 INAVA INTS6L ISCU ITFG1 ITM2B ITM2C ITPRID2 JAKMIP1 JOSD2 JPH3 JPH4 JUND KANK3 KCNAB2 KCNAB3 KCNH3 KCNJ9 KCNK1 KCNK4 KCNQ2 KCNQ3 KDM1A KDM4B KHDRBS1 KHDRBS3 KHSRP KIAA0513 KIAA0930 KIF1A KIF1B KIF3C KIF5A KIF5C KLC1 KLC2 KLF16 KLHDC3 KLHL2 KPNA3 KRAS KRT28 KRTAP10-10 KRTAP9-4 KRTCAP2 LAGE3 LAMP5 LARGE1 LDHA LDHB LDOC1 LENG1 LENG8 LGI3 LGMN LINGO1 LIPE LMO3 LMO4 LMTK3 LONRF2 LPAR2 LPCAT4 LPIN3 LRAT LRP12 LRRC27 LRRC47 LRRTM4 LUC7L LY6E LY6H LYNX1 LYRM2 LZTS3 MACF1 MAGEA3 MAGEA4 MAGED1 MAGEH1 MALRD1 MAP1A MAP1B MAP1LC3A MAP2 MAP2K1 MAP2K2 MAP2K4 MAP3K13 MAP7D1 MAPK1 MAPK10 MAPK8IP2 MAPK8IP3 MAPKAPK5 MAPKBP1 MAPRE2 MAPRE3 MAPT MARCHF6 MARCKS MAST3 MATR3 MAZ MBNL2 MCTP1 MDH1 MDH2 MEGF8 MEPCE MESP1 MEST MFSD6L MGST3 MICALL2 MIF MINK1 MLF2 MLLT1 MLLT11 MMD MNAT1 MNMIP1 MOAP1 MOB1B MOCS3 MORF4L1 MORF4L2 MPC2 MPPED1 MPRIP MPZL1 MRFAP1 MRPL10 MRPL33 MRPL41 MRPS16 MRTFB MSRA MT3 MTCH1 MTCH2 MTURN MTX2 MYH9 MYL12B MYL6B MYLK4 MYO5A MZT2B NAP1L1 NAP1L2 NAP1L3 NAPA NAPB NBL1 NBPF15 NCAM1 NCAM2 NCBP2 NCDN NCKAP1 NCS1 NDFIP2 NDRG3 NDUFA1 NDUFA10 NDUFA13 NDUFA3 NDUFA5 NDUFAB1 NDUFB1 NDUFB10 NDUFB2 NDUFB4 NDUFB6 NDUFB8 NDUFS5 NDUFS6 NDUFV1 NDUFV2 NEFL NEFM NEGR1 NELL2 NEUROD2 NEUROD6 NFAM1 NFE2L1 NFKB2 NFYA NGRN NHP2 NICN1 NISCH NKX1-1 NKX2-4 NLGN2 NME1 NNAT NOL8 NOMO3 NPB NPDC1 NPIPA1 NPIPB3 NPIPB6 NPM1 NPTN NPTX2 NPTXR NRCAM NRGN NRSN2 NRXN1 NRXN2 NSF NSG2 NSMF NTRK2 NUCB1 NUCKS1 NUCLEOLIN NUDCD3 NUDT3 NUDT8 NYAP1 OAT OAZ1 OBSCN OCIAD1 OGA OLFM1 OPCML OPTN OR10G3 OXT P4HTM PABIR1 PABPC1 PACSIN1 PAFAH1B1 PAFAH1B2 PAK1 PAK3 PAPSS1 PARK7 PARM1 PARP14 PBX1 PCBP1 PCBP2 PCLO PCMT1 PCSK1N PCSK2 PDCD4 PDCD5 PDCL3 PDE2A PDE4C PDE4DIP PDE7A PDHX PDIA3 PDIA6 PDPK1 PDS5B PDXK PDXP PDZD2 PDZD4 PEA15 PEBP1 PET100 PEX5L PFDN2 PFDN5 PFKFB3 PFKP PFN1 PFN2 PGAM4 PGAP4 PGBD5 PGK1 PGM2L1 PGPEP1 PGRMC2 PHACTR1 PHAX PHF14 PHYHIP PI4KA PIANP PIK3R1 PIK3R2 PJA2 PKD1 PKIA PKM PKMYT1 PLCB1 PLD3 PLEC PLEKHA5 PLEKHB2 PLEKHG4 PLK2 PLOD1 PLPP4 PLPP7 PLPPR2 PLPPR4 PNCK PNLIPRP3 PNMA2 PNN PNO1 POLR2E POMP POMZP3 POU3F4 POU5F1 PPA1 PPFIA2 PPIA PPIAL4A PPIB PPP1CB PPP1R7 PPP1R9B PPP2CA PPP2CB PPP2R1A PPP2R2B PPP2R2C PPP3CB PPP3R1 PPP4R3B PPT1 PRDX1 PRDX2 PRELID3B PREPL PRICKLE2 PRKACA PRKAR1A PRKAR1B PRKAR2B PRKCA PRKCB PRKCE PRKCG PRKCI PRKCZ PRKRIP1 PRMT1 PRMT8 PRNP PRPF39 PRRT1 PRRT2 PSD PSENEN PSIP1 PSMB4 PSMB7 PSMC5 PSMD1 PSMD14 PSMD2 PSMD4 PSMD8 PSMG3 PTBP1 PTGDS PTGES3 PTK2B PTMA PTMS PTOV1 PTP4A3 PTPN5 PTPRA PTPRN PTPRN2 PTPRS PUF60 PXN R3HDM4 RAB11A RAB19 RAB1B RAB2A RAB39A RAB3A RAB3C RAB6A RAB6B RAB7A RABAC1 RAC1 RAC3 RAD23A RAD23B RAN RANBP2 RAP1GAP RAPGEF2 RAPGEFL1 RASGRF1 RAX2 RBFOX1 RBFOX3 RBM39 RBX1 RCC2 RCN1 RCN2 REEP2 REEP5 RFX2 RGL1 RGS14 RGS7 RGS7BP RHBDD2 RHEB RHOB RIMBP2 RIOK2 RNASEK RNF11 RNF167 RNF181 RNF187 RNF220 RNPEP ROGDI RPL13 RPL14 RPL15 RPL18 RPL19 RPL21 RPL22 RPL23 RPL24 RPL26 RPL27 RPL28 RPL30 RPL31 RPL32 RPL34 RPL35A RPL36 RPL37 RPL37A RPL38 RPL4 RPL41 RPL5 RPL7 RPL7A RPL7L1 RPL8 RPL9 RPLP1 RPLP2 RPRD1B RPS12 RPS14 RPS15 RPS16 RPS17 RPS18 RPS19 RPS2 RPS21 RPS23 RPS25 RPS27A RPS28 RPS29 RPS3 RPS6 RPS6KB2 RPS7 RPS8 RPS9 RPSA RRAGA RSRP1 RTL8C RTN1 RTN3 RTN4 RTN4RL2 RTP5 RUFY3 RUNDC3A RUVBL2 SAAL1 SARAF SARDH SARS1 SART1 SBDS SCAMP5 SCD5 SCG2 SCG5 SCHIP1 SCN2A SCN3B SCN8A SDCBP SDHA SDHC SEC62 SECISBP2L SELENOW SENP3 SEPTIN3 SEPTIN5 SEPTIN7 SERF1A SERINC1 SERINC3 SERPINI1 SEZ6L SFPQ SH3BGRL3 SHFL SIGIRR SIGLEC16 SIGMAR1 SIN3B SIRAL2 SIRPA SIRT6 SIX5 SKP1 SLC12A5 SLC16A11 SLC17A7 SLC1A2 SLC22A17 SLC22A23 SLC24A2 SLC24A3 SLC25A22 SLC25A3 SLC25A52 SLC25A6 SLC27A4 SLC30A3 SLC36A4 SLC8A1 SLC8A2 SLFNL1 SLIT1 SLIT2 SMAD7 SMARCA2 SMARCB1 SNAP25 SNAP91 SNAPC4 SNCA SNCB SNN SNRNP70 SNRPD3 SNRPN SNU13 SNURF SOD1 SOD2 SORL1 SORT1 SPAG11A SPANXA1 SPARCL1 SPATA2L SPCS1 SPHKAP SPIN2B SPRYD3 SPTAN1 SPTBN1 SPTBN2 SPTBN4 SQSTM1 SRD5A1 SRGAP3 SRP9 SRRM2 SRRM3 SRSF2 SRSF5 SRSF9 SSBP3 SSBP4 SSRP1 SSTR4 ST3GAL2 STBD1 STIP1 STMN1 STMN2 STMN3 STMN4 STRBP STX12 STX1A STX1B STXBP1 STXBP5L STYK1 SUB1 SUGP2 SUGT1 SULT1C4 SULT4A1 SUMO2 SUN2 SUPT7L SUSD4 SV2B SVIP SVOP SYN1 SYN2 SYN3 SYNGR1 SYNGR3 SYNPO SYP SYT1 SYT11 SYT16 SYT5 TAFA1 TAGLN TAGLN3 TAL1 TAOK1 TASOR2 TBCA TBCB TCAF1 TCEAL2 TCF4 TERF2IP TET3 TGFBR3L THEM5 THRA THY1 TLE5 TM2D3 TM4SF4 TMA7 TMBIM6 TMED9 TMEM106C TMEM126B TMEM130 TMEM160 TMEM167A TMEM178A TMEM35A TMEM41B TMEM50B TMEM59 TMEM59L TMOD2 TMSB10 TMSB4X TMX3 TMX4 TNFAIP1 TNFRSF25 TNR TOLLIP TOMM20 TOMM34 TOMM5 TPI1 TPM1 TPM2 TPM3 TPP1 TRAF3IP3 TRAPPC1 TRAPPC5 TRIM17 TRIM2 TRIM51 TRIM9 TRIP12 TRPM3 TSC22D1 TSNAX TSPAN13 TSPAN7 TSPOAP1 TSPYL1 TSPYL2 TSPYL4 TTC1 TTC19 TTC3 TTC31 TTC33 TTYH3 TUB TUBA1C TUBA3D TUBA4A TUBB2A TUBB4A TUBB4B TUSC2 TXN2 TXNL1 TYRO3 UBA1 UBE2B UBE2K UBE2V1 UBE2V2 UBE2Z UBL3 UBL5 UBXN4 UCHL1 UFM1 UNC13A UNC5A UPK3BL1 UPK3BL2 UQCR10 UQCR11 UQCRB UQCRC1 UQCRC2 UQCRHL UQCRQ UROD USP11 USP14 USP22 VAMP2 VCP VDAC1 VDAC3 VGF VPS28 VPS35 VPS37D VPS4A VSNL1 VSTM2L VXN WASHC1 WASL WBP2 WDR1 WDR47 WDR7 WIPF3 WIPI1 WNK2 WNT10A WNT3 WNT8A XKR6 XRCC6 YJEFN3 YPEL3 YWHAB YWHAE YWHAG YWHAH YWHAQ YWHAZ ZBTB7B ZCCHC12 ZEB2 ZFP82 ZIC3 ZMAT2 ZNF189 ZNF208 ZNF28 ZNF281 ZNF346 ZNF417 ZNF483 ZNF500 ZNF551 ZNF568 ZNF574 ZNF706 ZNF723 ZNF764 ZNF771 ZNG1B ZRANB2

Column: NIHMS2069126-supplement-2.xlsx-PART_FC-Supplemental_Table_2_Gene_Expression_Analysis_in_Tau-Positive_versus_Tau-Negative_Neurons_in_AD_and_PART
Genes (72): ACSF2 APLP2 APOBEC3A_B APP ATP2B1 ATP6V1E1 BASP1 BMERB1 BSG BTBD6 BTC C1QL3 CALM1 CDC50A CHGA CKB CLSTN1 CLTC COL5A2 CYP2A6 DUX4 DUX5 FTH1 FXYD6 GALR3 GRIA2 HMGCLL1 IL4I1 JOSD2 KRTAP10-10 MAP1B MAPKBP1 MFSD6L MLF2 MTCH1 NBPF15 NCKAP1 NRGN PDE7A PEA15 PGRMC2 PKD1 PLD3 PNMA2 PNN PNO1 POMZP3 PPP2CB PRELID3B PTBP1 RPRD1B RPS16 SARDH SCAMP5 SPIN2B SPTAN1 SRSF5 ST3GAL2 STMN3 TMX3 TOMM5 TRAF3IP3 TSPAN7 TSPYL1 TTC33 TTYH3 TXN2 UCHL1 VDAC3 VSNL1 YWHAQ ZNF28

Column: NIHMS2069126-supplement-3.xlsx-SynGO-Supplemental_Table_3_Fold_Change_in_SynGO_Annotated_Genes; NIHMS2069126-supplement-3.xlsx-ADTau_SynGO-Supplemental_Table_3_Fold_Change_in_SynGO_Annotated_Genes; NIHMS2069126-supplement-3.xlsx-PART_Tau_SynGO-Supplemental_Table_3_Fold_Change_in_SynGO_Annotated_Genes; NIHMS2069126-supplement-3.xlsx-PARTCntl_SynGO-Supplemental_Table_3_Fold_Change_in_SynGO_Annotated_Genes
Genes (353): AAK1 ABI1 ABI2 ABI3 ABR ACTN1 ACTR2 ACTR3 ADAM23 ADGRB3 ADGRL1 ADRB1 AGAP2 AGAP3 ALDOC ANKS1B AP2B1 AP2M1 AP2S1 AP3D1 APBB1 APC2 APLP2 APP ARF1 ARF4 ARHGAP44 ARHGDIA ARHGEF9 ARL8B ARPC2 ARPC5L ARRB2 ATP1A3 ATP2B1 ATP2B2 ATP2B4 ATP6AP1 ATP6AP2 ATP6V0A1 ATP6V0C ATP6V0D1 ATP6V0E2 ATP6V1A ATP6V1B2 ATP6V1E1 ATP6V1F ATP6V1G1 ATP6V1G2 ATP6V1H ATP8A1 BAIAP2 BIN1 BSN C1QBP C1QL2 C1QL3 CABP1 CACNA1E CACNA2D1 CACNB1 CACNG8 CADM3 CADPS CALY CAMK2A CAMK2B CAMK4 CAMKV CANX CAP2 CAPRIN1 CAPZB CCK CDK5R1 CFL1 CHRM1 CLSTN1 CLSTN3 CLTA CLTB CLTC CLU CNIH2 CNKSR2 CNR1 CNTN1 CNTNAP1 CNTNAP2 CPLX2 CPNE6 CRKL CTBP1 CTNNB1 CTNND2 CTSD CYFIP2 DBN1 DGKZ DLG2 DLG4 DLGAP1 DLGAP3 DNAJC5 DNAJC6 DNM1 DNM2 DOC2B DPYSL2 DRD4 DVL1 DYNLL2 EEF1A2 EHD1 EIF3A EIF4B EIF4G1 EIF4G2 EIF5A EPHA4 EPS15 ERBB2 FARP1 FKBP1A FRRS1L FXR2 FXYD6 GABBR1 GABBR2 GABRA1 GABRA2 GABRB2 GABRB3 GABRG2 GAP43 GDI1 GIT1 GLUD1 GPM6A GRIA1 GRIA2 GRIN1 GRIN2A GRIN2B GRK3 HABP4 HK1 HNRNPA1 HNRNPA2B1 HNRNPA3 HNRNPDL HNRNPU HOMER1 HPCA HSP90AA1 HSPA8 ICAM5 KCNAB2 KCNJ9 KIF5A KIF5C LPAR2 LRRTM4 LZTS3 MAP1LC3A MAP2 MAP2K1 MAPK1 MAPK10 MARCKS MYO5A NAPA NAPB NCAM1 NCKAP1 NCS1 NEFL NEFM NLGN2 NPTN NPTX2 NPTXR NRCAM NRGN NRXN1 NRXN2 NSF NSMF NTRK2 OLFM1 PABPC1 PACSIN1 PAFAH1B1 PAK1 PAK3 PCBP1 PCBP2 PCLO PFN1 PFN2 PLCB1 PLEKHA5 PLPPR4 PPFIA2 PPP1R9B PPP2CA PPP2R1A PPP3CB PPP3R1 PRKACA PRKAR1A PRKAR1B PRKAR2B PRKCA PRKCB PRKCE PRKCG PRKCI PRKCZ PRRT1 PRRT2 PSD PSENEN PTK2B PTPRA PTPRN2 PTPRS RAB11A RAB1B RAB2A RAB3A RAB3C RAB6A RAB6B RAB7A RABAC1 RAC1 RAC3 RGS14 RGS7 RGS7BP RHEB RHOB RIMBP2 ROGDI RPL13 RPL14 RPL15 RPL18 RPL19 RPL21 RPL22 RPL23 RPL24 RPL26 RPL27 RPL28 RPL30 RPL31 RPL32 RPL34 RPL35A RPL36 RPL37 RPL37A RPL38 RPL4 RPL5 RPL7 RPL7A RPL8 RPL9 RPLP1 RPLP2 RPS12 RPS14 RPS15 RPS16 RPS17 RPS18 RPS19 RPS2 RPS21 RPS23 RPS25 RPS27A RPS28 RPS3 RPS6 RPS7 RPS8 RPS9 RPSA RTN3 RTN4 SCAMP5 SCG2 SCN2A SCN8A SDCBP SEPTIN3 SEPTIN5 SEPTIN7 SFPQ SKP1 SLC17A7 SLC1A2 SLC30A3 SLC8A1 SLC8A2 SNAP25 SNAP91 SNCA SNCB SORT1 SPARCL1 SPTAN1 SPTBN1 SPTBN2 STX12 STX1A STX1B STXBP1 STXBP5L SV2B SVOP SYN1 SYN2 SYN3 SYNGR1 SYNGR3 SYNPO SYP SYT1 SYT11 SYT5 TNR TRIM9 TSPAN7 TSPOAP1 UNC13A VAMP2 VCP VDAC1 VGF VPS35 WASL WDR7 YWHAE YWHAG YWHAH YWHAQ YWHAZ

Column: NIHMS2069126-supplement-3.xlsx-ADCntl_SynGO-Supplemental_Table_3_Fold_Change_in_SynGO_Annotated_Genes
Genes (354): AAK1 ABCB9 ABI1 ABI2 ABI3 ABR ACTN1 ACTR2 ACTR3 ADAM23 ADGRB3 ADGRL1 ADRB1 AGAP2 AGAP3 ALDOC ANKS1B AP2B1 AP2M1 AP2S1 AP3D1 APBB1 APC2 APLP2 APP ARF1 ARF4 ARHGAP44 ARHGDIA ARHGEF9 ARL8B ARPC2 ARPC5L ARRB2 ATP1A3 ATP2B1 ATP2B2 ATP2B4 ATP6AP1 ATP6AP2 ATP6V0A1 ATP6V0C ATP6V0D1 ATP6V0E2 ATP6V1A ATP6V1B2 ATP6V1E1 ATP6V1F ATP6V1G1 ATP6V1G2 ATP6V1H ATP8A1 BAIAP2 BIN1 BSN C1QBP C1QL2 C1QL3 CABP1 CACNA1E CACNA2D1 CACNB1 CACNG8 CADM3 CADPS CALY CAMK2A CAMK2B CAMK4 CAMKV CANX CAP2 CAPRIN1 CAPZB CCK CDK5R1 CFL1 CHRM1 CLSTN1 CLSTN3 CLTA CLTB CLTC CLU CNIH2 CNKSR2 CNR1 CNTN1 CNTNAP1 CNTNAP2 CPLX2 CPNE6 CRKL CTBP1 CTNNB1 CTNND2 CTSD CYFIP2 DBN1 DGKZ DLG2 DLG4 DLGAP1 DLGAP3 DNAJC5 DNAJC6 DNM1 DNM2 DOC2B DPYSL2 DRD4 DVL1 DYNLL2 EEF1A2 EHD1 EIF3A EIF4B EIF4G1 EIF4G2 EIF5A EPHA4 EPS15 ERBB2 FARP1 FKBP1A FRRS1L FXR2 FXYD6 GABBR1 GABBR2 GABRA1 GABRA2 GABRB2 GABRB3 GABRG2 GAP43 GDI1 GIT1 GLUD1 GPM6A GRIA1 GRIA2 GRIN1 GRIN2A GRIN2B GRK3 HABP4 HK1 HNRNPA1 HNRNPA2B1 HNRNPA3 HNRNPDL HNRNPU HOMER1 HPCA HSP90AA1 HSPA8 ICAM5 KCNAB2 KCNJ9 KIF5A KIF5C LPAR2 LRRTM4 LZTS3 MAP1LC3A MAP2 MAP2K1 MAPK1 MAPK10 MARCKS MYO5A NAPA NAPB NCAM1 NCKAP1 NCS1 NEFL NEFM NLGN2 NPTN NPTX2 NPTXR NRCAM NRGN NRXN1 NRXN2 NSF NSMF NTRK2 OLFM1 PABPC1 PACSIN1 PAFAH1B1 PAK1 PAK3 PCBP1 PCBP2 PCLO PFN1 PFN2 PLCB1 PLEKHA5 PLPPR4 PPFIA2 PPP1R9B PPP2CA PPP2R1A PPP3CB PPP3R1 PRKACA PRKAR1A PRKAR1B PRKAR2B PRKCA PRKCB PRKCE PRKCG PRKCI PRKCZ PRRT1 PRRT2 PSD PSENEN PTK2B PTPRA PTPRN2 PTPRS RAB11A RAB1B RAB2A RAB3A RAB3C RAB6A RAB6B RAB7A RABAC1 RAC1 RAC3 RGS14 RGS7 RGS7BP RHEB RHOB RIMBP2 ROGDI RPL13 RPL14 RPL15 RPL18 RPL19 RPL21 RPL22 RPL23 RPL24 RPL26 RPL27 RPL28 RPL30 RPL31 RPL32 RPL34 RPL35A RPL36 RPL37 RPL37A RPL38 RPL4 RPL5 RPL7 RPL7A RPL8 RPL9 RPLP1 RPLP2 RPS12 RPS14 RPS15 RPS16 RPS17 RPS18 RPS19 RPS2 RPS21 RPS23 RPS25 RPS27A RPS28 RPS3 RPS6 RPS7 RPS8 RPS9 RPSA RTN3 RTN4 SCAMP5 SCG2 SCN2A SCN8A SDCBP SEPTIN3 SEPTIN5 SEPTIN7 SFPQ SKP1 SLC17A7 SLC1A2 SLC30A3 SLC8A1 SLC8A2 SNAP25 SNAP91 SNCA SNCB SORT1 SPARCL1 SPTAN1 SPTBN1 SPTBN2 STX12 STX1A STX1B STXBP1 STXBP5L SV2B SVOP SYN1 SYN2 SYN3 SYNGR1 SYNGR3 SYNPO SYP SYT1 SYT11 SYT5 TNR TRIM9 TSPAN7 TSPOAP1 UNC13A VAMP2 VCP VDAC1 VGF VPS35 WASL WDR7 YWHAE YWHAG YWHAH YWHAQ YWHAZ

Column: NIHMS2069126-supplement-4.xlsx-PatternMarkers_Genes-Supplemental_Table_4_PatternMarkers_Analysis
Genes (164): ACOT7 ACSL4 ACTR2 ACTR3 AK5 AP3S1 APLP1 APLP2 ARF1 ARHGEF9 ARNT2 ARPC5 ATP1A1 ATP2A2 ATP2B1 ATP2C1 ATP6AP1 ATP6V0C ATP6V0E2 ATP6V1E1 ATP6V1H B4GAT1 BBLN BEX4 BNIP3L BSG BTBD3 C1QL3 CACNA2D1 CADM3 CALM1 CALM2 CALM3 CAMK2B CAMKK1 CAP2 CAPNS1 CCK CCN3 CHN1 CLSTN1 CMAS CNIH2 CNR1 CNRIP1 CNTN1 CNTNAP2 CREG2 CRMP1 CTXND1 CYP46A1 DDAH1 DHCR24 DKK3 DYNC1LI2 DYNLL1 EFR3A EFR3B EGR3 EIF3C ENC1 ENO1 ENO2 EPS15 FAM131A FBXW11 FHL1 FKBP1A GABBR2 GABRA2 GABRB3 GNAQ GNB1 GNG2 GPM6A GPR162 GPR22 GRIN2B HOMER1 HPCA HPCAL1 HSP90AA1 HSPA8 ITM2B LAMP5 LMO4 MAGED1 MAP1B MAP2K4 MAPRE2 MLF2 NCDN NCKAP1 NCS1 NDFIP2 NEFM NEUROD6 NPTN NPTXR NSF OCIAD1 PAK3 PEX5L PGM2L1 PHF14 PHYHIP PIK3R1 PLPPR4 PPIA PPP2R1A PPP2R2B PREPL PRICKLE2 PRKAR1A PRKCB PRKCG PRNP PTMS PTPRN RAB2A RAB3A RAB7A RHBDD2 RPL22 RTN1 RTP5 SARAF SCG5 SCN3B SEZ6L SIX5 SLC12A5 SLC17A7 SLC24A3 SNN SORT1 SRSF9 SUSD4 SYP SYT1 SYT11 SYT16 TAFA1 TCF4 THY1 TMEM178A TNR TOMM20 TPM1 TSPAN7 TSPYL1 TUBB4A UBE2B UBE2K VDAC1 VPS4A VXN WDR1 WIPF3 YWHAG YWHAH YWHAQ YWHAZ ZCCHC12

Column: NIHMS2069126-supplement-4.xlsx-PatternMarkers_Genes-Unnamed_1
Genes (126): ACSF2 AGAP2 ANXA11 APC2 ATP1B1 ATP6V0D1 B3GAT1 BHLHE22 BTC CABP1 CACNB1 CACNG8 CAMK1G CAMK2A CCDC85B CCT4 CDC34 CDK9 CELSR2 CHGB CKB CMA1 CNKSR2 COL5A2 CPLX2 CPNE6 CRACDL CTSB CTXN1 CYP2A6 DDX5 DLG2 DMRTC2 DOCK4 DUSP1 EEF1A2 EPHA4 FAM3C FBRS FIBCD1 GALNT18 GNAO1 GOT1 GPM6B GRIA1 GRIA2 GRIN1 HNRNPA2B1 HNRNPCL3 HSPA4 ICAM5 IFITM2 IGHMBP2 KCNH3 LENG1 LINGO1 LMTK3 LY6E LY6H MAP2K1 MAPK1 MAPK8IP2 MAZ MINK1 MRPL41 MRPS16 MRTFB NCBP2 NEGR1 NELL2 NFYA NPIPA1 NRGN NRXN2 NSMF OGA PARM1 PDCD4 PFN1 PGRMC2 PHACTR1 PKD1 PLD3 PLK2 PLPPR2 PNN PPP3R1 PRKCA PTK2B RAP1GAP RAX2 RPRD1B RSRP1 RTN4RL2 RUFY3 RUNDC3A SARS1 SCD5 SCG2 SPHKAP SPTBN2 SRSF5 STMN2 STMN3 STXBP5L SYNPO TAGLN TASOR2 TET3 TMEM130 TMEM50B TNFRSF25 TOMM34 TPM2 TSC22D1 TSPOAP1 TSPYL4 TUB TUSC2 UCHL1 UPK3BL1 UPK3BL2 VSTM2L ZEB2 ZNF189 ZNF346
